Gene lists read by software from the paper's tables and supplementary files (Rummagene). Names were converted to human gene symbols, whatever the organism studied; row order is not kept.

Genes (138): UBTF, TRIM26, PLCXD1, DDR1, ZDHHC11, MAEA, MYO18A, IQCE, IFT122, ETS2, NPLOC4, PRKRIP1, PPFIBP1, ATG4B, HDGFL2, PLEKHA1, PHF2, GXYLT1, MEIS2, SCFD2, ACSF2, SETD5, TAF6, EP400, ENAH, AARS1, FAM114A2, FLNB, CCN5, HP1BP3, UPF2, ZMAT3, RWDD1, TRIO, ARHGEF16, BLTP3B, MVP, TRAPPC12, EHD2, ZFP91, BCL2L13, PDGFA, TCFL5, G2E3, PRMT2IP, PKN1, GOSR2, AHRR, DNAH17, RPS24, KIAA0753, SLK, B4GALT2, MTRR, KYNU, ZGPAT, SEC16A, VSIR, RBSN, ADARB2, FBRSL1, USP3, NCAPG2, RSF1, SYNJ2, CEP83, TPD52L2, HDAC6, CNOT1, TMEM263, CNST, CBARP, FADS3, KLHL18, PTK2, POLDIP3, ARHGAP32, BRD2, RAB20, ARHGAP23, CDH24, PAPLN, SLC9B2, SMARCA4, ZNF319, CELF1, GPSM2, GPT2, MYOF, NUP188, MEF2D, BCL2L11, SEMA3F, TMEM175, JOSD2, PRG4, MATK, DENND2B, CDK5RAP2, ST6GAL1, RBFOX1, RFXANK, ZNF529, KIFC3, AGRN, CNOT8, MGAT1, KRT7, ITPR3, EXOC7, ZER1, ZNF778, ETV5, LRP8, MADD, DLG5, ALDH3B1, WASL, SHROOM3, AHNAK, HAUS2, TRAF3, BRD8, DPP8, PFKP, MGAT5B, HSD17B6, DNAJC5, PDCD6, PILRB, LRRC45, COBL, ARHGAP26, ADARB1, LIMA1, CEP72, MYL6, ZNF680
Column: 41593_2025_2050_MOESM3_ESM.xlsx-Supplementary_Table_7-majiq_differentially_spliced

Genes (7): CNPY3, ELK1, SIX3, TLX1, SYNJ2, PHF2, STMN2
Column: 41593_2025_2050_MOESM8_ESM.xlsx-Extended_Data_Fig_1-Table_qRT-PCR_analysis_of_the_3_UTRs_in_i3_neurons_after_3_-RACE

Paper: PMC12586162 (part 3 of 3)
